Paper: PMC10025988 (part 1 of 3)
Gene lists read by software from the paper's tables and supplementary files (Rummagene). Names were converted to human gene symbols, whatever the organism studied; row order is not kept.

Column: mmc2.xlsx-hvCTS_or_hvCOC-Unnamed_1
Caption: hvCTS, which also negatively correlated with the CM developmental state (Figures 2B and 2C, **Table S3**)  Table S3. Positively and negatively correlated genes in the CytoTRACE analysis of hESC-CMs, related to Figure 2
Genes (227): A2M ABCA7 ABTB2 ACTA1 ACTC1 ADAM19 AIFM2 ALDOA ANKRD1 APOE AREG ARG2 ARHGAP45 B2M B3GNT7 B4GALNT3 BACH2 BBS9 C11orf96 C12orf75 C19orf33 C1QTNF1 C1orf105 C1orf21 CAV1 CAV2 CAVIN4 CCDC3 CCDC85B CCL21 CD274 CD55 CD63 CDKN1A CEND1 CFAP95 CHCHD10 CHRD CHRNA3 CIB2 CKB CLIC1 CMTM3 COL13A1 COMTD1 COX20 COX5B COX6A1 COX6A2 COX7A1 COX7A2 COX7B COX7C COX8A CSDC2 CSRP3 CTSB CXCL1 CXCL12 CXCL8 CYB5R1 CYCS CYSTM1 DAP DGKI DPYSL3 DRP2 DTNA DUSP6 DUSP8 EMP3 ENO1 ENO2 ENO3 EPHA8 ETV5 F12 F2RL3 FABP3 FABP5 FADS3 FBXO32 FHL2 FKBP1B FTH1 FTL FUNDC2 FXYD5 GALE GAPDH GBE1 GBP2 GDF15 GFOD1 GSTO1 HBEGF HLA-B HLA-C HMOX2 HPN HSPB1 ICAM1 ICAM5 IDH2 IER3 IFITM2 IFITM3 IGFBP6 IL4R INPP1 IRX3 JOSD2 KCNMB4 KCTD17 KRT18 KRT19 KRT32 KRT8 LBH LGALS1 LRRC38 LUM MASP1 MFGE8 MGST3 MICOS13 MLLT11 MMP1 MPC1 MRPL41 MT1E MT1F MT1X MT2A MT3 MYL2 MYO1B NDUFB2 NES NMB NMRK2 NPPA NPPB OPTN P2RX1 PCGF5 PCOLCE PDLIM3 PDPN PEA15 PGK1 PHLDA1 PKM PLAAT3 PLAAT4 PLCL1 PLN PLP2 POPDC1 POPDC3 PPM1K PPP1R14B PSMB8 PTMS PTP4A3 RALY RAMP1 RGS5 RHOBTB3 RHOC RUNX1 S100A11 SCN1B SCN5A SERPINB1 SERPINE1 SH3BGRL3 SIGIRR SLC12A7 SLC25A4 SLC38A8 SLC67A1 SLC6A6 SMIM29 SOCS3 SOD3 SPRY4 STAT4 STING1 SV2C SYNGR1 SYNGR3 SYNPO SYNPO2L TAGLN TAGLN2 TCAP TGFB1 THBS1 TIMP1 TKT TMEM176B TMSB10 TMSB4X TNFRSF12A TNFRSF21 TNNC1 TNNI3 TNNT1 TP53I11 TPI1 TRIB1 TRIM47 TSPAN18 TSPAN32 TUBA1A TUBB2A TYMP UNC13D UPP1 UQCRB UQCRH UQCRQ USP18 VAMP5 WIPI1 WSB2

Column: mmc7.xlsx-CS_and_hvCAS-Unnamed_1
Caption: We then analyzed the DEGs in the fibroblasts between hvCOC/hvCTS and CS (Figure S2, **Table S8**)  Table S8. DEGs analysis results of pairwise comparisons between CS and tissue configurations hvCAS, hvCTS, and hvCOC in hESC cardiac fibroblasts, related to Figure 6
Genes (1534): A2M ABCA1 ABHD17A ABI2 ABL1 ABRAXAS1 ACKR3 ACOT2 ACTR6 ACVR2B ADAM17 ADAMTS7 ADCY6 ADGRL1 ADGRL2 ADM ADNP AEBP1 AFDN AGAP1 AGAP3 AGO2 AGO3 AGPAT4 AGPAT5 AGRN AHCTF1 AHDC1 AIF1 AK4 AKAP11 AKAP12 AKT1 ALDH1A2 ALDOC ALX1 AMOT AMOTL1 AMPD2 ANGPT1 ANGPT2 ANKRD10 ANKRD12 ANKRD13D ANKRD36C ANKRD37 ANKRD50 ANKZF1 AOPEP AP3M2 APOC1 APOOL ARAP1 ARAP3 ARFGEF1 ARG2 ARGLU1 ARHGAP18 ARHGAP21 ARHGAP24 ARHGAP28 ARHGAP42 ARHGEF17 ARHGEF25 ARHGEF7 ARID1B ARID2 ARIH1 ARL10 ARL2 ARL4A ARL5B ARL6IP6 ARL8A ARLN ARMC1 ARRDC3 ARRDC4 ASAH1 ASGR1 ASH1L ASPH ASXL1 ASXL3 ATF3 ATF7IP ATM ATN1 ATP11C ATP1B2 ATP2A2 ATP2B4 ATP5F1A ATP5F1B ATP5F1C ATP5F1D ATP5F1E ATP5IF1 ATP5MC1 ATP5MC2 ATP5MC3 ATP5ME ATP5MF ATP5MG ATP5MJ ATP5MK ATP5PB ATP5PD ATP5PF ATP5PO ATP6V0A1 ATP7A ATRN ATXN2 ATXN2L ATXN7L3B AUTS2 B3GNT2 B4GALNT4 B4GALT1 B4GAT1 BAALC BABAM2 BANP BCAM BCAS3 BCL10 BCL11A BCL9L BCOR BEND5 BEX3 BHLHE40 BIRC6 BKGD BLTP1 BLTP2 BMP2 BNIP3 BOC BOD1L1 BRAF BRD1 BRD7 BRI3 BRWD1 BRWD3 BST2 BTBD2 BTBD3 BTG1 BTG2 BUD23 C11orf68 C11orf96 C12orf76 C14orf132 C18orf32 C19orf81 C1QTNF4 C1R C1orf54 C1orf56 C20orf96 CABIN1 CACNA1A CALCOCO1 CALY CAMK2N1 CARM1 CASD1 CASK CAVIN1 CAVIN3 CBFA2T2 CBL CBLB CBX4 CCBE1 CCDC102B CCDC183 CCDC32 CCDC47 CCDC66 CCDC74A CCDC82 CCDC85B CCDC88A CCNB1IP1 CCND1 CCNQ CCNY CCR10 CD248 CD46 CD81 CD9 CDC42BPB CDC42EP4 CDC42EP5 CDCA7 CDCA7L CDK13 CDK2AP1 CDKN1C CDKN2D CDON CDYL CENPB CENPC CENPV CENPX CEP250 CEP290 CEP350 CEP57L1 CEP85L CEP95 CERS6 CERT1 CFAP298 CFAP36 CFDP1 CHD3 CHD7 CHD8 CHD9 CHM CHRM2 CHST2 CHSY1 CIB2 CIBAR1 CIC CITED4 CKM CLDND1 CLEC11A CLIP2 CLIP3 CLOCK CLSTN1 CMAS CMIP CNOT1 CNOT3 CNOT9 CNPY4 CNTFR CNTN4 COL11A1 COL14A1 COL15A1 COL18A1 COL27A1 COL2A1 COL3A1 COL4A2 COL4A5 COL4A6 COL5A1 COL5A2 COL6A1 COL6A2 COL6A3 COL6A6 COL9A2 COL9A3 COLEC11 COP1 COPB1 COPS9 COQ8B COX7A1 COXFA4L2 CPE CPED1 CPNE2 CPNE3 CPOX CPSF1 CPXM1 CREBRF CREBZF CRTAP CRYBG3 CSK CSNK1G2 CSNK2A2 CSPG4 CSRNP3 CTCF CTDNEP1 CTDSPL CTNNB1 CTSL CTU1 CUL7 CUX1 CWC22 CXCL14 CXCR4 CXorf38 CYBC1 CYGB CYREN CYTH3 DAB2IP DACH1 DACT3 DARS1 DBP DCHS1 DCLRE1C DCTN1 DDHD1 DDX17 DDX39B DENND2A DENND2B DENND4C DENND6A DGAT1 DGCR8 DGKD DGKH DHPS DHX40 DHX57 DHX8 DIAPH2 DICER1 DIP2C DIPK1B DIXDC1 DLG4 DLK1 DMAC1 DMAC2 DMTF1 DMWD DMXL1 DMXL2 DNAJB14 DNAJC12 DNAJC18 DNM1 DNMT1 DNMT3A DOCK1 DOCK6 DOCK7 DPP7 DPY19L4 DPYSL2 DSC2 DSE DSG2 DUS1L DUSP2 DUSP4 DUSP5 DUSP6 DYNC1H1 DYNC2H1 DYNC2I1 DYRK2 EBF1 ECE1 ECM1 ECPAS EDNRA EDNRB EEF1A2 EEF1AKMT1 EEF1AKMT2 EEF1G EFHD2 EFNA3 EFNB3 EFS EGFL7 EGFR EGLN1 EGLN3 EGR1 EGR2 EGR3 EHMT2 EIF3B EIF4G3 EIF5AL1 ELOA ELOB ELOC EMCN EMILIN1 EMILIN2 ENDOG ENG ENO1 ENO2 ENOSF1 ENTR1 EP300 EPB41 EPB41L1 EPHA3 EPHB3 EPN2 EPOR ERBIN ERG28 ERO1A ESCO1 ESF1 ESYT2 ETFRF1 ETS2 EVA1B EVL EXTL2 F10 FAHD2A FAHD2B FAM107B FAM133B FAM13A FAM13C FAM161A FAM162A FAM168A FAM171A2 FAM53C FAM89A FAM89B FARP1 FBH1 FBRS FBRSL1 FBXO11 FBXO17 FCGRT FDX2 FER FGFRL1 FHIT FHOD1 FKBP5 FKBP8 FLCN FLT1 FMC1 FMR1 FN1 FNDC3A FNDC5 FOSB FOXC1 FOXD1 FOXJ3 FOXK2 FOXP4 FOXS1 FREM1 FRG1 FRMD4A FRYL FURIN FXYD1 FXYD6 FZD2 FZD3 G0S2 GABARAP GABBR1 GALK2 GANAB GAPDH GARRE1 GAS1 GAS7 GATAD1 GATAD2B GATD3 GATM GBA2 GBE1 GBF1 GCC2 GDF11 GIGYF1 GINS2 GIT1 GJC1 GLG1 GLI3 GLIS2 GMCL1 GMFG GNAI1 GNAI2 GNAS GNG2 GOLGA2 GOLGA3 GOLGA4 GOLGA8A GOLGB1 GPBAR1 GPC2 GPC3 GPI GPM6B GPR108 GPRC5C GPS2 GPSM3 GRIN2D GRIPAP1 GRK2 GSE1 GSK3A GSN GTF2I GTF3C1 GTPBP6 GUCY1A1 GUCY1B1 GULP1 GUSB H1-0 H1-10 H1-2 H2AC6 H3-3B HAND2 HAS2 HDAC7 HDGFL2 HDGFL3 HDHD5 HECTD4 HELZ HERC1 HES4 HEXD HGF HIC1 HIF3A HIKESHI HILPDA HIP1 HIPK3 HLA-DRB1 HLTF HMGB2 HMGCR HMGN5 HNRNPA1L3 HNRNPH1 HNRNPH2 HNRNPL HOMER2 HOMER3 HOXB3 HPF1 HPS3 HRC HS3ST3B1 HSD11B1L HSD17B4 HSP90AB1 HSPB6 HSPG2 HTRA3 IAH1 ID1 ID2 ID3 IER2 IER5 IER5L IFIT3 IFT54 IFT81 IFTAP IGDCC3 IGDCC4 IGF1R IGF2BP2 IGFBP2 IGFBP4 IGFBP5 IGLON5 IGSF3 IGSF8 INAFM1 ING1 INKA1 INPP5A INSIG2 INSR INTS1 INTS11 INTS3 INTS6 IRF1 IRF2BP2 IRF2BPL IRS1 IRX2 IRX3 ISYNA1 ITGB3BP ITM2A ITPRIP ITPRIPL2 JARID2 JPT1 JPT2 JUN JUNB JUND KANSL1 KAT6A KAT6B KAZN KBTBD2 KBTBD7 KCNIP4 KCNJ8 KCNK1 KCNQ2 KDM1A KDM2A KDM3A KDM4B KDM5B KDM5C KDM6B KHDRBS3 KHSRP KIAA1217 KIAA1328 KIAA2013 KIDINS220 KIRREL1 KLF10 KLF16 KLF2 KLF7 KLF9 KLHL23 KLHL24 KMT2A KMT2B KMT2C KMT5A KRIT1 KYAT3 LAMA4 LAMA5 LAMB2 LAMC3 LAMP2 LAYN LCOR LCORL LDB2 LDHA LEF1 LEMD3 LENG8 LETMD1 LGALS3 LHFPL2 LHFPL6 LHX2 LINGO1 LIX1 LMAN1 LMNB1 LMO2 LNPK LONP2 LOXL2 LOXL3 LPIN2 LRBA LRCH2 LRCH3 LRP1 LRP3 LRP5 LRPPRC LRRC4B LRRC58 LRRC75A LSM12 LTBP3 LTBP4 LTN1 LUC7L3 LURAP1L LY6H LZTS1 LZTS2 MAB21L2 MACO1 MACROD1 MAD2L1 MAFB MAGI2 MAIP1 MAML1 MAML2 MAN1A1 MAP2K2 MAP3K12 MAP3K20 MAP4K2 MAP4K4 MARCHF6 MARCHF9 MARCKS MARK4 MASP1 MAZ MBD2 MBD5 MCAM MCM3AP MCM7 MCRIP1 MCRIP2 MDM4 MED13 MED16 MEF2A MEF2C MEF2D MEGF8 MESD METRNL METTL26 MEX3D MFN1 MGA MIA3 MIB1 MIB2 MIDEAS MIDN MIGA1 MIMS1 MINDY2 MINDY3 MINK1 MKLN1 MKNK2 MLH3 MLLT3 MMD MMP24OS MNT MON2 MORC3 MOSMO MPDZ MPPED2 MPRIP MRC2 MRGBP MRM2 MRPL58 MRPS17 MRPS6 MRTFB MSH6 MSX1 MSX2 MT-ATP6 MT-ATP8 MT-CO1 MT-CO2 MT-CO3 MT-CYB MT-ND1 MT-ND2 MT-ND3 MT-ND4 MT-ND4L MT-ND5 MT-ND6 MTHFR MTLN MTR MTREX MTURN MXI1 MXRA5 MYADM MYO1B MYO6 MYO9A MYOF N4BP1 N4BP2 N4BP2L2 NAALAD2 NAGLU NAMPT NARF NASP NAV1 NAXE NBAS NBDY NBEA NBL1 NCK2 NCKAP5L NCOR2 NDRG1 NDRG2 NDUFA11 NDUFA13 NDUFA7 NDUFAF8 NDUFS2 NECTIN2 NECTIN3 NEDD4L NEDD9 NEO1 NF1 NFAT5 NFATC4 NFIL3 NFKB2 NFKBIA NFYB NHERF2 NHLRC2 NHLRC3 NIBAN2 NID1 NID2 NIPSNAP2 NISCH NKAPD1 NKTR NMB NMT1 NNAT NOC3L NOC4L NOL3 NOMO1 NOP53 NOSTRIN NOTCH1 NOTCH2 NOTCH3 NOVA1 NPR3 NPTN NPW NR2F2 NR2F6 NR3C1 NR4A1 NRBP2 NRGN NRIP1 NRM NRXN1 NSD3 NSMF NT5DC2 NUAK2 NUMA1 NUMB NYNRIN OAF OBSL1 ODF2L ODR4 OGA OGT OLFM2 OLFML2A P2RY1 P4HA1 P4HA2 PABPC5 PABPN1 PACS2 PACSIN3 PAG1 PAK2 PALM PAN3 PANK3 PARD3 PAXBP1 PAXX PBX2 PCDH17 PCDH18 PCDHB2 PCDHB5 PCDHGA10 PCED1A PCGF2 PCLAF PCM1 PCMTD1 PCNX1 PCNX4 PCOLCE PCYOX1 PDE10A PDE8A PDGFRA PDGFRB PDK1 PDS5B PEG10 PELP1 PET100 PET117 PFKFB3 PFKL PGAP1 PGAP6 PGF PGK1 PGM1 PHACTR4 PHC2 PHF10 PHF21A PHF3 PHF6 PHYKPL PIAS2 PIBF1 PIK3C2A PIK3CA PIK3R1 PIM3 PIP4P1 PIP4P2 PIP5K1C PITPNC1 PJA2 PKD1 PKDCC PKIA PKM PKN1 PKN2 PLAG1 PLAGL1 PLAUR PLCB1 PLCXD1 PLEKHA8 PLEKHG2 PLEKHH3 PLEKHM2 PLEKHO1 PLIN2 PLOD1 PLOD2 PLPBP PLPPR3 PLVAP PLXDC1 PLXDC2 PLXNA3 PLXND1 PMP22 PNISR PNN POFUT4 POGLUT1 POGLUT2 POLD4 POLK POLR1H POLR2H POM121 POM121C POSTN PPARG PPDPF PPME1 PPP1R15A PPP1R35 PPP1R3C PPP2R3A PPP2R3B PPP3CA PPP6R3 PRCD PREPL PRH1 PRKACA PRKCB PRKD3 PRKDC PRKG1 PRP4K PRPF8 PRR7 PRRC2B PRRC2C PRRX1 PRRX2 PRTG PRXL2A PSD PSMA2 PSMD9 PTBP2 PTBP3 PTCH1 PTEN PTGDS PTGR3 PTGS2 PTH1R PTK2 PTK7 PTMS PTP4A3 PTPA PTPN12 PTPN13 PTPN23 PTPRD PTPRG PTPRM PURA PURB PXDN QKI QSER1 R3HDM2 RAB20 RAB5IF RAB8B RABL6 RACK1 RAD21 RALGAPA1 RALGDS RAMAC RAP1B RAP2A RAPH1 RARRES2 RASGRP2 RASL12 RASSF8 RBM12B RBM5 RBM6 RBMX RBPJ RC3H1 RCC1L RCN3 RCOR1 RCOR2 RCSD1 REL RERG RETREG2 REV3L REX1BD RFLNB RFNG RFX1 RGS16 RGS9 RHOB RHOQ RHOU RIF1 RILPL1 RIOX2 RIPOR1 RLF RMP64 RNASET2 RNF130 RNF150 RNF169 RNF24 RNMT ROBO1 ROCK2 RORA RPL17 RPL26 RPL36A RPL41 RPS10 RPS21 RPS6KA3 RPS6KA5 RRAGD RREB1 RSRP1 RTF2 RTL8A RTL8B RTL8C RTRAF RUFY3 RXRA RXYLT1 RYBP RYK S100A4 S1PR2 S1PR3 SAMD1 SAMD4B SAP30 SAP30L SCAF1 SCAP SCD SCML1 SCN7A SCPEP1 SCX SELENOF SELENOH SELENOK SELENOM SELENON SELENOP SELENOS SELENOT SELENOW SEM1 SEMA3A SEMA4B SEMA5A SEMA6A SENP5 SENP7 SEPHS2 SEPTIN6 SERPINB9 SERPINF1 SETBP1 SETD2 SETD5 SETX SEZ6L2 SF3A2 SF3B1 SFRP2 SFSWAP SFXN1 SGCE SGF29 SH2D3C SH3BP1 SH3BP2 SH3GLB2 SH3PXD2A SH3YL1 SHC2 SHF SHPRH SIN3B SINHCAF SKI SKIC3 SLC12A2 SLC12A7 SLC15A4 SLC16A1 SLC16A3 SLC17A5 SLC22A17 SLC25A23 SLC25A29 SLC25A36 SLC25A42 SLC27A3 SLC27A5 SLC29A4 SLC2A1 SLC2A3 SLC35E1 SLC35E3 SLC39A10 SLC43A3 SLC44A1 SLC4A7 SLC5A3 SLC66A2 SLC6A8 SLC7A2 SLC8A1 SLCO3A1 SLK SMAD5 SMAD6 SMAP2 SMARCA1 SMARCAD1 SMARCD1 SMC1A SMC2 SMC5 SMCHD1 SMG1 SMIM1 SMIM26 SMIM29 SMIM3 SMIM30 SMIM8 SMNDC1 SMO SMOX SMTN SNAPC1 SNCG SNRNP200 SNRNP35 SNRPA SNTA1 SNX13 SOBP SOCS1 SOCS5 SOS1 SOS2 SOX11 SOX12 SOX6 SPAG9 SPARCL1 SPART SPEN SPON1 SPRED1 SPRED2 SPRY4 SPTBN1 SPTLC1 SPTY2D1 SREBF2 SRPX2 SRRM1 SRRM2 SRSF4 SRSF5 SSBP3 SSBP4 ST6GAL1 ST6GALNAC4 STAG1 STAG2 STARD10 STARD13 STARD4 STIM1 STK10 STK11 STK24 STK4 STMN2 STMP1 STN1 STRA6 STX2 SUCO SUGP2 SULT1C4 SUPT16H SUPT6H SYNE2 SYNGAP1 TACC1 TAF8 TAMALIN TASOR TBC1D10B TBC1D15 TBC1D16 TBC1D5 TBC1D8B TBCK TBL1X TBL1XR1 TBX2 TBX3 TBX5 TCEAL5 TCEAL9 TCF12 TCF25 TCF3 TCF4 TCF7L1 TCIRG1 TEN1 TENM4 TENT5A TESK1 TET1 TFDP2 TFPI TFRC TGFB3 TGFBR2 TGFBR3 THAP12 THBS4 TIGD5 TIMM29 TIMP3 TIPE1 TKT TLE1 TLE2 TLE4 TLE5 TLN1 TLNRD1 TM9SF4 TMEM121 TMEM131 TMEM132A TMEM161A TMEM170A TMEM204 TMEM245 TMEM256 TMEM259 TMEM38B TMEM39B TMEM41B TMEM45A TMEM47 TMEM51 TMEM74B TMF1 TMOD3 TMSB15A TNFAIP2 TNFAIP3 TNFAIP8 TNFRSF10D TNFSF12 TNIP1 TNKS TNRC18 TNRC6B TNS1 TOMM20 TOMM70 TOPBP1 TOR4A TP53BP1 TP53BP2 TPBG TPI1 TPP1 TPRN TRAK1 TRAPPC2B TRAPPC6A TRIB2 TRIM33 TRIM38 TRIM8 TRIOBP TRIP11 TRIR TRIT1 TRMT11 TRRAP TSHZ1 TSHZ2 TSHZ3 TSKU TSLIG3B TSPAN18 TSPAN31 TSPYL2 TTC14 TTYH1 TTYH3 TUBGCP4 TULP3 TUT4 TWIST1 TWIST2 TXNIP UBE2M UBR5 UBXN2A UBXN7 UFD1 UGGT2 UIMC1 UNC5B UNC5C USF2 USP28 USP3 USP33 USP7 UTP11 UTRN VAMP2 VCAM1 VCAN VEGFA VEGFB VGLL4 VIRMA VKORC1 VMP1 VPS13C VPS26C VPS35L VWA1 WASHC2C WASHC3 WASHC4 WDFY2 WDFY3 WDR36 WDR54 WDR6 WDR86 WFDC1 WFDC2 WNK1 WNT5A WSB1 WT1 WWTR1 XPO1 XRCC1 XRN1 XRRA1 YEATS2 YPEL1 YPEL3 ZBTB1 ZBTB10 ZBTB20 ZBTB44 ZBTB7A ZC3H18 ZC3H6 ZCCHC3 ZDBF2 ZDHHC17 ZDHHC8 ZEB1 ZEB2 ZFC3H1 ZFHX3 ZFHX4 ZFP1 ZFP36 ZFP36L1 ZFP36L2 ZFP90 ZFPM1 ZFTA ZFTRAF1 ZFYVE16 ZKSCAN1 ZMIZ1 ZMYM2 ZMYND8 ZNF12 ZNF160 ZNF205 ZNF224 ZNF254 ZNF260 ZNF292 ZNF318 ZNF358 ZNF37A ZNF384 ZNF395 ZNF43 ZNF430 ZNF431 ZNF445 ZNF451 ZNF467 ZNF516 ZNF518A ZNF579 ZNF609 ZNF638 ZNF652 ZNF711 ZNF714 ZNF738 ZNF770 ZNF775 ZNF787 ZNF791 ZNF84 ZNF883 ZNF91 ZNG1E ZNHIT6 ZNRF1 ZRANB1 ZRANB2 ZSWIM8 ZYG11B

Column: mmc7.xlsx-hvCAS_and_CS-Unnamed_1
Genes (643): ACAA1 ACOT7 ACTA2 ACTC1 ACTG2 ACTN1 ACTR1A ACTR3 ADAM9 ADI1 ADRM1 ADSL AIMP2 AJUBA AK1 AKIRIN2 AKR1B1 AKT1S1 ALDH3A2 ALDOA AMOTL2 AMZ2 ANAPC13 ANOS1 ANXA1 ANXA2 ANXA3 ANXA4 ANXA7 AP1S2 AP2M1 AP3D1 APMAP AQP3 ARF1 ARF4 ARFGAP2 ARID5B ARL5A ARPC1A ARPC1B ARPC4 ASH2L ASNS ASS1 ATF4 ATP13A3 ATP6V1D ATP6V1E1 BABAM1 BAG2 BAMBI BBC3 BDNF BEX1 BLCAP BLOC1S2 BMP4 BOK BRMS1 BUD31 C12orf75 C1orf198 C1orf50 C1orf53 C22orf39 CACYBP CALD1 CALM2 CAP1 CAP2 CAPN2 CAPZA1 CAPZA2 CARS1 CASP4 CAV2 CCDC3 CCDC80 CCDC90B CCL2 CCN2 CCT2 CCT5 CCT6A CD151 CD320 CD44 CD59 CDC123 CDC42EP1 CDC42EP3 CDH13 CDH2 CDIPT CDKN1A CEBPG CELF2 CFL2 CHLSN CHMP1B CIAPIN1 CITED2 CKAP4 CKB CLTB CMTM3 CNN1 CNN2 CNN3 CNP COMMD3 COPS3 COPS8 COTL1 COX5A COXFA4 CREB5 CRIM1 CSRP1 CTNNAL1 CTSB CTSV CXCL12 CYB5R1 CYB5R3 CYC1 CYCS CYP1B1 DAAM2 DAB2 DACT1 DAP DAPK3 DCTD DDAH1 DDX1 DDX21 DEF8 DERL2 DHRS3 DHX29 DIPK2A DKK3 DMD DNAJB11 DPH3 DPM1 DPYSL3 DRG1 DSTN DUSP14 DYNLT1 EBNA1BP2 EDIL3 EFEMP1 EFNA5 EFNB2 EGLN2 EHD2 EI24 EIF2S1 EIF2S2 EIF3J EIF4EBP1 EIF4H EIF5 ELOF1 ELOVL1 EMC4 EMC8 ENAH ENC1 ENO3 ENSA EPSTI1 ETFA ETHE1 EWSR1 EXOSC1 EXT1 FABP3 FADD FAM177A1 FBLN5 FERMT1 FHL1 FILIP1 FILIP1L FKBP3 FLRT2 FOXC2 FSCN1 FSTL1 FSTL3 FXYD5 FZD1 GABPB1 GADD45B GAP43 GAR1 GAS2 GCAT GDE1 GFUS GHITM GLIPR1 GLIPR2 GLRX2 GLRX3 GNG12 GNG5 GNL2 GOLGA7 GOT1 GPATCH4 GPS1 GPX7 GPX8 GSTK1 GTF2A2 GTF3A GTF3C6 GYG1 GYPC H2AZ2 HACD1 HAPLN1 HAX1 HBEGF HERPUD1 HIGD1A HMCES HMGA1 HMGN2 HNRNPA1L2 HSPA8 HSPB1 HSPB7 HTRA1 IARS1 ICMT IFT43 IGFBP3 IGFBP7 IL13RA1 INHBA ISCU ITGB1BP1 ITPA KANK1 KARS1 KCNK6 KDELR2 KDELR3 KEAP1 KLHDC3 KLHL4 KPNA2 KRCC1 KRT18 KRT8 LAMP1 LAMTOR1 LAPTM4B LARP6 LASP1 LDOC1 LIMD2 LIMS2 LMCD1 LMNA LOXL1 LRATD2 LRRC59 LRRN3 LSM1 LSM10 LSM4 LTAP1 LUZP1 MANBAL MAP1A MAP1LC3B MAP7D3 MAPKAP1 MATN2 MEAF6 MEST MFAP4 MGP MGST1 MGST2 MICAL2 MKKS MLLT11 MMADHC MMP11 MN1 MPDU1 MRAS MRFAP1 MRPL18 MRPL23 MRPL24 MRPL3 MRPL32 MRPL37 MRPL41 MRPL51 MRPL9 MRPS10 MRPS11 MRPS14 MRPS7 MSRB3 MTHFD1L MTHFD2 MYH10 MYL12B MYL2 MYL3 MYL4 MYL6 MYL7 MYL9 MYLIP MYOZ2 NAA10 NABP2 NANS NAP1L1 NARS1 NBEAL1 NCAM1 NCOR1 NDFIP2 NDUFA12 NDUFA8 NDUFA9 NDUFAF4 NDUFB9 NECAP2 NEK6 NEK7 NEXN NFU1 NHP2 NHSL2 NLRP1 NME1 NPM3 NPNT NPPB NQO1 NRK NSFL1C NTM NUAK1 NUDT3 NUDT4 NUDT5 NUTF2 OAZ1 OCIAD2 ODC1 OPTN ORMDL2 OSBPL9 OXA1L PALLD PAPPA PARVA PCBD1 PCCB PCGF5 PCK2 PDCD2 PDGFD PDLIM1 PDLIM3 PDLIM5 PDLIM7 PDZD11 PEA15 PEF1 PELO PEPD PERP PFDN1 PFN1 PFN2 PHGDH PHLDA1 PHLDA3 PHLDB2 PIGP PIGS PIGT PIR PKP2 PLA2G12A PLAC9 PLGRKT PLK2 PLN PLS3 POLDIP2 POLE4 POLR2G POLR2L POP4 PPA2 PPIC PPIL1 PPP1CA PPP1R14A PRAF2 PRDX1 PRR13 PRSS23 PRSS35 PSAT1 PSENEN PSMA4 PSMA7 PSMB3 PSMB5 PSMB6 PSMB7 PSMC2 PSMC4 PSMD14 PSMD6 PSMD7 PSMF1 PSPH PTP4A1 PTP4A2 PTPRS PTS PTX3 PXDC1 PYCR1 PYCR2 QDPR QSOX1 RAB1A RAB31 RAB32 RABEPK RAC1 RAI14 RALBP1 RBM3 RBM7 RDH10 RER1 REXO2 RFTN1 RGS2 RHEB RHOBTB1 RHOC RHOD RIC8A RNASEH1 RNF11 RNPEP RNPS1 ROGDI RPF1 RPL13A RPL26L1 RPL27 RPL27A RPL31 RPL4 RPL7 RPP25 RPS17 RPS20 RPS27L RRAS2 RSU1 S100A10 S100A16 SAE1 SBDS SCCPDH SDF4 SDHB SDHC SDSL SEC13 SERPINE2 SERPINH1 SH3BP5 SH3GLB1 SHISA3 SHISA5 SIPA1L2 SLBP SLC35B2 SLC38A1 SLC3A2 SLC7A5 SLIRP SLIT3 SLU7 SMARCB1 SMARCD3 SMARCE1 SMIM10L1 SMOC2 SMPD1 SMPX SMTNL2 SNAP23 SNAPC5 SNCA SNF8 SNRPG SNX12 SOCS3 SORBS2 SPARC SPDL1 SPG21 SPINT2 SQSTM1 SRA1 SRPRB SRPX ST3GAL5 STC2 STING1 STK17A STK38L STRADB STRAP SULF2 SULT1E1 SURF4 SVIP SYAP1 SYNGR2 SYNPO SYNPO2 TAF9B TAGLN TAGLN2 TARS1 TAX1BP1 TAX1BP3 TBCB TCF21 TCP1 TDG TERF1 TGFBI TGIF1 TIMM17A TIMM23 TIMM44 TIMM50 TIMP1 TIPIN TM2D2 TM4SF1 TM7SF2 TM7SF3 TMBIM1 TMED2 TMED9 TMEM147 TMEM14A TMEM14B TMEM183A TMEM219 TMEM70 TMEM88 TMEM9B TMSB4X TNFRSF12A TNNC1 TOMM5 TP53I3 TPD52L2 TPM1 TPM2 TPMT TRAPPC3 TRIP6 TSEN15 TSPAN13 TSPAN17 TUBA1A TUBA1B TUBA1C TUBB2A TUBB6 TWF1 TXN TXNDC9 TXNRD1 UBB UBE2A UBE2D3 UBE2F UBE2L3 UBE2N UBE2Q2 UCHL1 UCHL3 UGP2 UPF3B UQCRFS1 UQCRQ URM1 UROD UROS USB1 VPS72 WARS1 WDR1 XBP1 XRCC4 YARS1 YBX1 YIF1A YIF1B YKT6 YPEL5 YWHAB ZBED11 ZCCHC17 ZCRB1 ZDHHC24 ZDHHC3 ZMAT3 ZNF814 ZYX

Column: mmc7.xlsx-CS_and_hvCTS-Unnamed_1
Genes (175): A2M ACAT2 ADAMTS7 AKAP12 ANGPT2 ANP32B ARHGAP42 ARHGDIB ARHGEF17 ARL4A ARRDC3 BAALC BCAS3 BEND5 BIN1 C1QTNF4 CAV1 CCNB1IP1 CCND1 CD24 CD248 CENPV CHST2 CKS1B CLEC11A CNTFR COL9A3 COLEC11 COXFA4L2 CRMP1 CXCL14 CYGB DACT3 DKK1 DLC1 DLK1 DNAJC12 DPYSL2 ECI2 EMCN ENG EPHA3 EPS8 F10 FDPS FDX1 FKBP5 FLT1 FNDC5 FRMD4A FRZB FXYD6 G0S2 GABARAP GLI3 GNAI1 GNG11 GNG2 GPC3 GPCPD1 GPM6B GSTA4 GUCY1B1 HGF HIF3A HMGB2 HMGCS1 HNRNPA1 HNRNPA1L3 HNRNPD HNRNPH1 HRC ID1 ID2 ID3 ID4 IDI1 IGDCC3 IL11RA KCNS3 KHDRBS3 LAYN LDB2 LINGO1 LIX1 LOXL3 LRRN3 LYRM4 MAB21L2 MACROH2A2 MAGED2 MAML2 MARCKSL1 MASP1 MCAM MDK MEF2C MEST MEX3A MSX1 MYO6 NASP NES NID1 NID2 NPR3 NRXN1 OAZ2 ODC1 OLFM2 PAG1 PCDH18 PEG10 PGF PLAC9 PLEKHH3 PLXDC1 PLXND1 PMP22 POLD2 POSTN PRKG1 PTH1R PTN PTPRG RAMP2 RASL12 RBMS3 RBMX RERG RGS16 ROCK2 RPL17 S1PR3 SCRG1 SELENOP SEPTIN11 SEPTIN9 SFRP2 SLC27A3 SLC6A8 SMTN SNAI2 SNCG SOX11 SOX6 SPARCL1 SPRED1 SQLE SRSF5 STMN2 TBX2 TBX3 TET1 TFPI THBS4 THY1 TLE1 TLE2 TLE4 TMEM204 TMEM97 TMSB15A TSC22D3 TTYH1 TUBA1B TUBB2B TWIST1 TXNIP UNC5B UNC5C VAMP2 ZEB2 ZFHX3 ZNF462

Column: mmc7.xlsx-hvCTS_and_CS-Unnamed_1
Genes (671): AAK1 ABCA1 ABCA7 ABL2 ACOT7 ACSL4 ACTC1 ACTN1 ADAM12 ADAM9 ADAMTS1 ADAMTS6 AEBP1 AFF4 AGTRAP AK4 ALCAM ALDH3A2 ALPK3 AMDHD2 AMHR2 AMIGO2 ANGPTL2 ANGPTL4 ANKH ANKRD9 ANTXR1 ANXA1 ANXA3 ANXA4 APOE APOL2 AQP3 AREG ARL4C ARL6IP5 ARL8B ARPC1B ARSI ASCC3 ASPHD1 ASS1 ATF3 ATP13A3 ATP1A1 ATP1B1 ATP2B4 ATP6V0B ATP6V0E1 ATP6V1B2 ATP6V1C1 ATP6V1D ATP6V1E1 B2M B3GAT3 B4GALT4 B4GALT5 BACE1 BAG2 BCL3 BDNF BEX1 BHLHE40 BICC1 BLVRB BMP1 BMPR2 BRI3 BST2 BTG2 C11orf96 C12orf75 C1QTNF1 C1QTNF6 C1R C1S CANX CAPG CASP4 CAVIN1 CAVIN3 CCDC71L CCDC80 CCL2 CCNL1 CCPG1 CD151 CD320 CD44 CD47 CD59 CD63 CD82 CDC25B CDH2 CDK5 CDKN1A CEBPB CEBPD CELF2 CFH CFI CHIC2 CHMP1B CHMP2B CHORDC1 CHPF CHST11 CIB1 CISD1 CISD2 CITED4 CLTC CLU CNN1 CNP COL16A1 COL1A1 COL5A1 COLGALT1 COPZ2 COX14 COX17 COX20 COX7B CPD CRISPLD1 CSRNP1 CSRP1 CSRP3 CST3 CSTB CTHRC1 CTSA CTSB CTSD CTSH CTSZ CTTN CUX1 CXCL12 CXCL2 CXCL8 CYB5R1 CYBC1 CYP1B1 CYTL1 DCBLD2 DDIT4 DDR1 DENND5B DEPP1 DES DHRS3 DIPK2A DNASE2 DNPH1 DOK5 DPYSL3 DSC3 DSG2 DSP DST DUSP1 DUSP2 DUSP3 ECHDC2 EDIL3 EEF1A2 EFEMP1 EFR3A EGLN3 EMC10 ENC1 ENO2 ENO3 EPHB2 EPSTI1 ERRFI1 ESYT1 EXT1 FABP3 FADS3 FAM174C FAM177A1 FAM20B FAM234A FAM50A FBXO2 FBXO32 FGF23 FHL2 FILIP1L FLRT2 FNDC10 FNDC3B FNIP2 FOS FOSB FOSL2 FOXO3 FRMD6 FSTL1 FSTL3 FTH1 FTL FUOM FXYD5 GADD45B GALE GALNT7 GAS1 GASK1B GBA1 GBE1 GBP1 GBP2 GCHFR GFPT2 GIPC1 GJA1 GLA GLIPR1 GLMP GLRX2 GLS GNPDA1 GNPTAB GNS GOLM2 GPC6 GPNMB GPR143 GPRC5A GRN GSDMD GUCA1A GXYLT2 HABP4 HACD1 HCFC1R1 HDHD3 HEG1 HEXA HEXB HIF1A HILPDA HIVEP3 HLA-A HLA-B HLA-C HLA-E HMGXB3 HS2ST1 HSBP1L1 HSD17B14 HSP90AA1 HSPB1 HSPB7 HSPB8 HSPH1 HTATIP2 HTRA1 HYI ICAM1 ICMT IDS IER2 IER3 IFI16 IFI6 IFITM1 IFITM2 IFITM3 IFNGR1 IGFBP3 IGFBP4 IGFBP5 IGFBP6 IL13RA1 IL1R1 IL32 IL6ST INHBA IQGAP1 IRAK1 IRF1 ISG15 ITGA11 ITGA2 ITGA5 ITGA8 ITGAV ITGB1 ITGB5 ITPRID2 JUN JUNB KCNE4 KCNK6 KDELR3 KDR KDSR KIAA1217 KIF26B KLF2 KLHL4 KRAS KRT18 KRT19 KRT8 KRTCAP2 LAGE3 LAMP1 LAMP2 LAPTM4B LARP6 LEPROTL1 LGALS3 LGALS3BP LGALS8 LGI2 LIMS1 LMCD1 LMNA LOX LPP LRP10 LRRC8A LRRFIP1 LRRN4 LTBP1 LTBP3 LUM M6PR MAF MAFF MAFG MAN1C1 MAP1LC3B MAP3K2 MAP3K8 MAP7D3 MARCHF3 MCFD2 MCL1 MFAP4 MFSD12 MGAT5 MGP MGST1 MGST2 MICAL2 MINDY2 MMD MME MMP11 MMP14 MMP16 MMP2 MMP24OS MN1 MORC4 MRAS MRC2 MRPS10 MSANTD3 MT1X MT2A MTDH MTHFD1L MTHFD2 MTUS1 MVP MXRA5 MXRA8 MYH10 MYH6 MYL2 MYL3 MYL4 MYL9 NAMPT NCOA7 NCS1 NDFIP2 NDUFB1 NEK6 NEU1 NEXN NFE2L1 NFE2L2 NFKBIA NFKBIZ NINJ1 NMB NME3 NOL3 NPC2 NPEPPS NPNT NPPB NPTN NQO1 NR4A2 NRK NSG1 NUCB1 NUDT14 NUFIP2 NUPR1 OCIAD2 OPTN ORMDL2 OSMR OSR1 OSTM1 P3H4 P4HA1 PACS1 PALLD PAPPA PARP14 PARP4 PBXIP1 PCBD1 PCDH10 PCSK1N PDE4DIP PDE5A PDGFRL PDLIM3 PDLIM4 PDPN PDXK PEA15 PERP PFKP PGM3 PHLDA3 PHLDB2 PHTF2 PIGP PIM1 PLAAT3 PLAT PLAU PLAUR PLBD1 PLEC PLEKHB2 PLIN2 PLN PLOD2 PLP2 PLPP2 PLSCR1 PLXNB2 PMAIP1 PNP POLR2A POLR2L PON2 PPFIA1 PPIC PRNP PROS1 PSAP PSMB8 PTGDS PTGES PTGFRN PTGIS PTGS2 PTP4A1 PTPRF PTX3 QSOX1 RAB23 RAB27A RAB29 RAB32 RAB9A RAC2 RAI14 RAMP1 RARRES2 RB1CC1 RCAN1 RCN3 REXO2 RFTN1 RGS2 RGS3 RGS4 RHOD RHOQ RNF149 RNF213 ROMO1 RPN1 RPP25 RPS27L RRAGC RRAGD RTN4 RUNX1 S100A10 S100A13 S100A16 S100A4 S100A6 SAT1 SBNO2 SCG5 SDC4 SDF4 SEC61A1 SELENOM SEMA4B SERINC3 SERPINB1 SERPINE1 SERPINE2 SERPINF1 SERPING1 SERTAD1 SGK1 SH3BGRL3 SH3GLB1 SHC1 SHISA2 SIGIRR SIL1 SIPA1L2 SIRPA SKAP2 SKIL SLC16A3 SLC17A5 SLC20A1 SLC25A37 SLC25A4 SLC2A3 SLC35B2 SLC38A1 SLC38A10 SLC38A7 SLC39A1 SLC39A14 SLC39A6 SLC50A1 SLC67A1 SLC7A7 SLIT3 SMIM14 SMIM29 SMOC2 SMPD1 SMYD3 SNX9 SOAT1 SOCS1 SOCS3 SOD2 SOD3 SP100 SPDL1 SPHK1 SPINT2 SPNS1 SPON2 SPP1 SPRING1 SPRY1 SQSTM1 SRPRB SRPX SSH1 ST3GAL1 ST3GAL5 STAT1 STAT2 STAT3 STC1 STC2 STING1 STK17A STK38L STX3 SULF1 SULF2 SULT1E1 SVIP SWI5 SYNGR2 SYNJ2 SYNPO TAF10 TAGLN TAGLN2 TAPBP TEX264 TFPI2 TFRC TGFB1 TGFBI TGM2 THBS1 THBS2 THBS3 THSD4 TIMP1 TIMP2 TIPARP TIPE3 TM4SF1 TM7SF2 TM7SF3 TMBIM1 TMED5 TMEM123 TMEM132A TMEM158 TMEM65 TMEM70 TMEM87B TMX4 TNC TNFAIP3 TNFRSF12A TNFRSF1A TNIK TNNC1 TOR3A TPM1 TPP1 TRAM1 TRAPPC2L TRIB1 TSTD1 TTN TUBA1C TXLNA TXN TXNRD1 TYMP UBE2Z UBTD1 UCHL1 UGCG UGP2 UROD USP14 VAMP8 VCAM1 VEGFA VEGFB VMP1 VPS13C VWA1 WDFY1 WFDC2 WSB2 XRCC4 YBX3 ZBED5 ZDHHC12 ZDHHC24 ZFP36 ZMAT3

Column: mmc7.xlsx-CS_and_hvCOC-Unnamed_1
Genes (352): A2M ABHD17A ABI2 ACKR3 ACTA2 ACTG1 ADD3 AFDN AKAP12 ALDH2 ALKBH7 ANP32A ANP32B ANXA6 APOE ARGLU1 ARHGDIB ARHGEF17 ARID1B ASAH1 ATN1 ATOX1 ATP1B1 ATP5F1A ATP5F1B ATP5F1C ATP5F1D ATP5F1E ATP5IF1 ATP5MC1 ATP5MC2 ATP5MC3 ATP5ME ATP5MF ATP5MG ATP5MJ ATP5MK ATP5PB ATP5PD ATP5PF ATP5PO ATXN7L3B BAMBI BASP1 BEX3 BEX4 BIN1 BMP4 BOD1L1 BST2 BUD23 C1orf122 CAPNS1 CCDC28B CCNB1IP1 CCND2 CCNY CCT8 CD248 CD81 CDC34 CDC42EP5 CDKN1C CENPV CENPX CGNL1 CHSY1 CHURC1 CIBAR1 CIRBP CNTFR COL3A1 COL4A1 COL4A2 COL4A5 COL4A6 COL5A2 COL9A3 COPS9 COX6C COXFA4L2 CPE CSRP2 CTDSPL CYBA CYGB DACT3 DDX17 DIPK1B DLK1 DMAC1 DMKN EBPL ECI2 EDNRA EFNB2 EGFL7 EIF2S3 EIF3E EIF3F EIF3M ELOB ELOC ERG28 ESD ETFB EVA1B EZR FARP1 FBXO17 FCGRT FERMT2 FKBP5 FKBP7 FMC1 FN1 FOXC1 FXYD1 GABARAP GATA6 GLRX5 GNAI2 GNAS GPC3 GSN GSTA4 GTF2H5 H1-10 H3-3A H3-3B HACD3 HDGFL2 HDGFL3 HDHD5 HES4 HEY1 HGF HIF3A HIKESHI HMGB2 HMGN2 HMGN3 HNRNPA1L3 HNRNPD HNRNPR HPF1 IER5L IGFBP2 IGFBP7 IL11RA IRF2BP2 ISYNA1 ITGA1 ITM2B ITM2C JAG1 JPT1 JUND KCTD12 KDELR1 KDM1A KLF2 KYAT3 LAPTM4B LDHB LHFPL6 LMO4 LRRC17 LSM7 MAGED2 MAP1LC3A MAP2K2 MAP3K1 MARCKS MARCKSL1 MCRIP1 MDK MEF2C MEIS2 MESD MEST METRN METTL26 MGMT MGP MMP24OS MPST MSRB2 MSX1 MT-ATP6 MT-CO1 MT-CO2 MT-CO3 MT-CYB MT-ND3 MT-ND5 MT-ND6 MXRA7 MYH10 MZT2A NASP NAXE NBDY NCK2 NDUFA13 NDUFAB1 NDUFAF8 NDUFS2 NECTIN2 NFIA NFIB NICOL1 NID1 NID2 NIPSNAP2 NME4 NOP53 NOTCH2 NOTCH3 NPM1 NPW NR2F6 NREP NSD3 NT5DC2 OSTC PABPN1 PBX3 PCDH17 PCDH18 PEG10 PHPT1 PIP4P2 PKDCC PLAC9 PLK2 PLPPR3 PLS3 PNISR PNN POSTN PPP1R14A PRDX2 PRDX6 PRICKLE1 PRKDC PRKG1 PRXL2A PSMA2 PTH1R PTMS PTN QPRT RAB5IF RABL6 RACK1 RAMAC RAMP2 RAP1B RASL12 RBIS RBP1 RCN2 REX1BD RGS16 RGS5 RHOU ROCK2 RPL23 RPL30 RPL36A RPL7A RPS10 RPS14 RPS4X RPS7 RRAS RTF2 RTL8A RTL8C RTRAF SAMD1 SDC2 SELENOF SELENOH SELENOK SELENOP SELENOS SELENOT SELENOW SEM1 SEPHS2 SEPTIN11 SEPTIN6 SEPTIN7 SESN3 SFRP1 SH3BGRL SHC2 SLC25A3 SLC6A8 SMDT1 SMIM26 SMIM30 SNX2 SPAG7 SPART SPINT2 SPRY1 SPTBN1 SRP9 SRSF5 SRSF9 SSBP4 STMN1 STMN2 STMP1 SUB1 SULF1 SUMO2 SVBP TBX2 TCEAL4 TCEAL8 TCEAL9 TCF4 TET1 THY1 TLE5 TMEM141 TMSB15A TNNI1 TRAPPC2B TRIM24 TRIR TSPAN6 TUT4 TWIST1 TXNIP UBE2M UFD1 USP11 UTP11 VCAN VCL WASHC3 WSB1 ZEB2 ZFHX3 ZNF428 ZNF503 ZRANB2
